Gene lists read by software from the paper's tables and supplementary files (Rummagene). Names were converted to human gene symbols, whatever the organism studied; row order is not kept.

Genes (1102): AARS1 ABCE1 ABCF1 ABCF2 ACAA1 ACAA2 ACACA ACAD9 ACADM ACADVL ACAT1 ACAT2 ACBD3 ACLY ACO1 ACO2 ACOT7 ACP1 ACSL3 ACSL4 ACTA1 ACTB ACTBL2 ACTG1 ACTN1 ACTN4 ACTR1A ACTR2 ACTR3 ADAR ADH5 ADK ADSL ADSS2 AGFG1 AGPS AHCY AHNAK AHSA1 AIFM1 AIMP1 AIMP2 AK1 AK2 AKR1A1 AKR1B1 AKR1C1 AKR1C3 ALB ALDH18A1 ALDH1B1 ALDH3A2 ALDH7A1 ALDH9A1 ALDOA ALDOC ALYREF ANKLE2 ANP32A ANP32B ANP32E ANXA1 ANXA11 ANXA2 ANXA3 ANXA4 ANXA5 ANXA6 ANXA7 AP1B1 AP1G1 AP2A1 AP2B1 APEH APEX1 API5 APOL2 APRT ARCN1 ARF1 ARF4 ARFIP2 ARHGAP17 ARHGDIA ARPC1A ARPC1B ARPC2 ARPC3 ARPC4 ASNS ASPH ATAD3A ATIC ATL3 ATP1A1 ATP2A2 ATP5F1A ATP5F1B ATP5F1C ATP5MF ATP5MG ATP5PB ATP5PD ATP5PO ATP6V1A ATXN10 ATXN2L B4GALT1 BCAP31 BCAT1 BLVRB BOP1 BRIX1 BSG BTF3 BUB3 BYSL BZW1 BZW2 C1QBP CACYBP CAD CALD1 CALR CAMK2D CAND1 CANX CAP1 CAPG CAPN1 CAPN2 CAPNS1 CAPRIN1 CAPZA1 CAPZA2 CAPZB CARS1 CAST CAT CAV1 CAVIN1 CBR1 CBS CBX3 CBX5 CCDC47 CCT2 CCT3 CCT4 CCT5 CCT6A CCT7 CCT8 CD44 CD81 CD9 CDC37 CDC42 CDK1 CERS2 CFL1 CFL2 CHD4 CHORDC1 CISD1 CKAP4 CKB CLGN CLIC1 CLIC4 CLTC CMBL CMPK1 CNBP CNN2 CNN3 CNP COASY COLGALT1 COMT COPA COPB1 COPB2 COPE COPG1 COPS2 COPS3 COPS4 COPS8 CORO1B CORO1C COTL1 CPNE1 CPNE3 CPS1 CPSF6 CPT1A CRIP2 CRK CRTAP CRYZ CS CSE1L CSRP1 CSRP2 CSTB CTNNA1 CTPS1 CTSA CTSC CTSD CTTN CUL1 CUL4A CUL4B CYB5B CYB5R3 CYCS DAD1 DAP3 DARS1 DAZAP1 DBN1 DBNL DCXR DDB1 DDOST DDT DDX1 DDX17 DDX18 DDX19B DDX21 DDX39A DDX39B DDX3X DDX46 DDX47 DDX5 DDX6 DEK DHCR24 DHCR7 DHFR DHX15 DHX30 DHX9 DIAPH1 DLD DNAJA1 DNAJB1 DNAJC1 DNM1L DPM1 DPP3 DPYSL2 DPYSL3 DRG1 DRG2 DSTN DUT DYNC1H1 DYNC1I2 DYNC1LI2 ECE1 ECH1 ECHS1 ECPAS EEF1A1 EEF1A2 EEF1B2 EEF1D EEF1G EEF2 EFTUD2 EIF1AX EIF2AK2 EIF2S1 EIF2S2 EIF2S3 EIF3A EIF3B EIF3C EIF3D EIF3E EIF3F EIF3G EIF3H EIF3I EIF3L EIF3M EIF4A1 EIF4A2 EIF4A3 EIF4B EIF4E EIF4G1 EIF4G2 EIF4H EIF5 EIF5A EIF5B EIF6 ELAC2 ELAVL1 ELOC ELOVL1 EMD ENO1 ENO3 EPHX1 EPPK1 EPRS1 ERH ERLIN1 ERP29 ESD ESYT1 ETF1 ETFA ETFB EWSR1 EZR FABP5 FAM114A2 FAM162A FARSA FARSB FASN FASTKD4 FBL FDFT1 FDPS FEN1 FERMT2 FH FHL1 FHL2 FKBP1A FKBP4 FKBP8 FLII FLNA FLNB FLNC FLOT1 FOLR1 FSCN1 FUBP1 FUBP3 FUS FXR1 G3BP1 G3BP2 G6PD GALNT2 GANAB GAPDH GARS1 GART GBE1 GCLM GCN1 GDI2 GFPT1 GGH GLO1 GLRX3 GLS GLUD1 GMPS GNAI2 GNAI3 GNAS GNB1 GNB2 GNL3 GOLPH3 GOT1 GOT2 GPD2 GPI GPRC5A GRHPR GRWD1 GSPT1 GSR GSS GSTM1 GSTM3 GSTO1 GSTP1 GTF2I H1-10 H1-2 H1-4 H1-5 H2AC20 H2AX H2AZ2 H2BC18 H2BC21 HADH HADHA HADHB HARS1 HAT1 HBB HDAC1 HDGF HDLBP HEATR1 HEBP1 HEXB HIBADH HIGD1A HINT1 HK1 HLA-A HLA-B HLA-C HM13 HMGB1 HMGB2 HMGB3 HMOX2 HNRNPA0 HNRNPA1 HNRNPA2B1 HNRNPA3 HNRNPAB HNRNPC HNRNPCL1 HNRNPD HNRNPDL HNRNPF HNRNPH1 HNRNPH2 HNRNPH3 HNRNPK HNRNPL HNRNPM HNRNPR HNRNPU HNRNPUL1 HNRNPUL2 HP1BP3 HPRT1 HSD17B10 HSD17B12 HSD17B4 HSP90AA1 HSP90AB1 HSP90B1 HSPA1B HSPA2 HSPA4 HSPA4L HSPA5 HSPA8 HSPA9 HSPB1 HSPD1 HSPE1 HSPH1 HTRA2 HUWE1 HYOU1 IARS1 IARS2 IDH1 IDH3A IDI1 IGF2BP1 IGF2BP3 ILF2 ILF3 IMMT IMPDH2 IPO11 IPO5 IPO7 IPO9 IQCH IQGAP1 IQGAP2 ISG15 ITGB1 ITPR1 JUP KARS1 KCTD12 KHDRBS1 KHSRP KIF5B KPNA2 KPNA6 KPNB1 KRT1 KRT10 KRT14 KRT17 KRT18 KRT2 KRT5 KRT7 KRT73 KRT79 KRT8 KRT9 KTN1 KYNU LAMP1 LANCL1 LARP1 LARS1 LDHA LDHB LGALS1 LIMCH1 LMAN1 LMAN2 LMNA LMNB1 LONP1 LPCAT1 LRPPRC LRRC59 LTA4H LUC7L3 M6PR MACROD1 MACROH2A1 MAGED2 MAGOH MAP1B MAP4 MAP7 MAPRE1 MARCKS MARS1 MAT2A MAT2B MATR3 MCAM MCM2 MCM3 MCM4 MCM5 MCM6 MCM7 MDH1 MDH2 ME1 MGST1 MGST3 MIA2 MIF MLEC MRPS27 MRTO4 MSH2 MSN MT-CO2 MTAP MTCH2 MTHFD1 MTX2 MVP MYBBP1A MYG1 MYH10 MYH14 MYH9 MYL12B MYL6 MYOF NACA NAMPT NANS NAP1L1 NAP1L4 NAPRT NARS1 NASP NAT10 NAXE NCAPD2 NCAPG NCLN NHERF1 NIBAN2 NIPSNAP1 NME1 NME2 NMT1 NNMT NNT NOLC1 NOMO2 NONO NOP2 NOP56 NOP58 NPEPPS NPM1 NPTN NQO1 NSF NSUN2 NTMT1 NUCLEOLIN NUDC NUDT21 NUDT5 NUMA1 NUP107 NUP155 NUP160 NUP205 NUP93 OAT OGDH OLA1 OTUB1 OXCT1 OXSR1 P3H1 P4HA1 P4HB PA2G4 PABPC1 PABPC4 PABPN1 PAFAH1B1 PAFAH1B2 PAFAH1B3 PAICS PAIP1 PARK7 PARP1 PARVA PC PCBP1 PCBP2 PCK2 PCNA PDCD6 PDCD6IP PDE3A PDHA1 PDHB PDIA3 PDIA4 PDIA6 PDLIM5 PDLIM7 PDS5A PDXDC1 PDXK PEBP1 PFAS PFKM PFKP PFN1 PFN2 PGAM1 PGAM4 PGD PGK1 PGK2 PGLS PGM1 PGRMC1 PGRMC2 PHB1 PHB2 PHGDH PICALM PKM PLA2G4A PLEC PLIN2 PLIN3 PLOD1 PLOD2 PLOD3 PLS3 PMPCB PMVK PNP PON2 POR PPA1 PPA2 PPIA PPIB PPME1 PPP1CB PPP2CB PPP2R1A PPP2R2A PPP6C PPT1 PRAF2 PRDX1 PRDX2 PRDX3 PRDX4 PRDX5 PRDX6 PRKACA PRKACB PRKACG PRKAR1A PRKAR2A PRKCB PRKCSH PRKDC PRMT1 PRMT5 PRPF19 PRPF6 PRPF8 PRPS1 PSAT1 PSIP1 PSMA1 PSMA2 PSMA3 PSMA4 PSMA5 PSMA6 PSMA7 PSMB1 PSMB2 PSMB3 PSMB4 PSMB5 PSMB6 PSMC1 PSMC2 PSMC3 PSMC4 PSMC5 PSMC6 PSMD1 PSMD11 PSMD12 PSMD13 PSMD2 PSMD3 PSMD4 PSMD5 PSMD6 PSMD7 PSMD8 PSME1 PSME2 PSME3 PSPH PTBP1 PTGES3 PTPA PUF60 PUS7 PWP2 PYCR1 PYCR2 PYGL QARS1 RAB10 RAB11B RAB14 RAB1A RAB1B RAB2A RAB5A RAB5C RAB6A RAB7A RAB8A RAC1 RACK1 RALY RAN RANBP1 RANBP2 RANGAP1 RAP1A RAP1B RARS1 RBBP4 RBBP7 RBM14 RBM39 RBM8A RBMX RCC1 RCC2 RDX RECQL RER1 RFC2 RFC4 RHOA RHOB RHOC RNH1 RNPEP RO60 ROCK2 RPA1 RPL10 RPL10A RPL11 RPL12 RPL13 RPL13A RPL14 RPL15 RPL17 RPL18 RPL18A RPL19 RPL21 RPL22 RPL23 RPL23A RPL24 RPL27 RPL27A RPL3 RPL30 RPL31 RPL32 RPL36 RPL38 RPL4 RPL5 RPL6 RPL7 RPL7A RPL8 RPLP0 RPLP1 RPN1 RPN2 RPS10 RPS11 RPS12 RPS13 RPS14 RPS15 RPS15A RPS16 RPS17 RPS18 RPS2 RPS20 RPS21 RPS23 RPS24 RPS25 RPS26 RPS27 RPS27A RPS3 RPS3A RPS4X RPS5 RPS6 RPS7 RPS8 RPS9 RPSA RRBP1 RRM1 RSL1D1 RSU1 RTCB RTN3 RTN4 RUVBL1 RUVBL2 SAE1 SAFB SAR1A SAR1B SARS1 SBDS SCAMP3 SCARB2 SCCPDH SCP2 SDHA SEC11A SEC13 SEC22B SEC23A SEC61A1 SEPTIN11 SEPTIN2 SEPTIN7 SEPTIN9 SERBP1 SERPINB5 SERPINB6 SERPINH1 SET SF1 SF3A1 SF3B1 SF3B2 SF3B3 SFPQ SFXN1 SFXN3 SHMT2 SKIC8 SLC16A1 SLC16A3 SLC1A5 SLC25A1 SLC25A11 SLC25A12 SLC25A13 SLC25A24 SLC25A3 SLC25A5 SLC25A6 SLC2A1 SLC38A2 SLC3A2 SLC7A5 SMARCA5 SMC3 SMC4 SMU1 SND1 SNRNP200 SNRNP40 SNRNP70 SNRPA1 SNRPB SNRPD1 SNRPD2 SNRPD3 SNRPE SNU13 SNX5 SOD2 SORD SPTAN1 SPTBN1 SRM SRP14 SRP68 SRP72 SRPRB SRRT SRSF1 SRSF2 SRSF3 SSB SSR1 SSR4 SSRP1 ST13 STAT3 STIP1 STK24 STOM STOML2 STRAP STT3B STXBP1 SUB1 SUCLG2 SUPT16H SURF4 SYNCRIP SYPL1 TAF15 TAGLN TAGLN2 TALDO1 TARDBP TARS1 TBCD TBL1XR1 TBL2 TCERG1 TCP1 TECR TES TFAM TFRC TGM2 THOP1 THRAP3 TKT TLN1 TM9SF2 TMED10 TMED9 TMEM97 TMPO TMX1 TNPO1 TNPO3 TOMM34 TOMM40 TOMM70 TOP1 TOP2A TOP2B TPD52L2 TPI1 TPM3 TPM4 TPP1 TPP2 TPR TPT1 TRA2B TRAM1 TRAP1 TRIM25 TRIM28 TRIP13 TSFM TSLIG3A TSN TSPAN6 TTLL12 TUBA1A TUBA1C TUBA4A TUBAL3 TUBB TUBB2B TUBB3 TUBB4A TUBB4B TUBB6 TUFM TWF1 TWF2 TXN TXNDC5 TXNRD1 TYMS U2AF1 U2AF2 UBA1 UBA2 UBE2K UBE2L3 UBE2V1 UBR4 UBXN1 UGDH UGGT1 UGP2 UNC45A UQCR10 UQCRC1 UQCRC2 UROD USO1 USP14 USP5 VAPA VARS1 VAT1 VCL VCP VDAC1 VDAC2 VDAC3 VIM VKORC1L1 VPS26A VPS35 VTN WARS1 WDR1 WDR12 XPO1 XPOT XRCC5 XRCC6 YARS1 YBX1 YWHAB YWHAE YWHAG YWHAH YWHAQ YWHAZ ZC3H15
Column: ja6c09496_si_002.xlsx-Proteins-Gene_Symbol

Paper: PMC13787291
